Paper: PMC12313524
Source: Rummagene, which extracts columns of genes from supplementary tables. Genes are given as human symbols even where the study used another organism, and not in the table's order.

Column: 41564_2025_2047_MOESM3_ESM.xlsx-Fig1_f-Gene
Genes (14): CCL5 CXCL10 CXCL11 GBP4 IFI44 IFIH1 IFIT1 IFIT2 IFIT3 ISG15 OASL RSAD2 RTP4 TNFAIP3

Column: 41564_2025_2047_MOESM4_ESM.xlsx-Fig_2e-Unnamed_0
Genes (24): ANKRD1 AREG ATF3 CCL4 CCL5 CCN1 CCNL1 CXCL1 CXCL10 CXCL11 CXCL3 CXCL8 GDF15 HIP1R ICAM1 IFIH1 IFIT1 IFIT2 JUNB OASL PMAIP1 SKIL TCIM TNFAIP3

Column: 41564_2025_2047_MOESM11_ESM.xlsx-Extended_Data_Fig_5_a-Label
Genes (16): AREG CCL5 CCNL1 CXCL1 CXCL10 DTL FAM20C GDF15 GYS1 IFIH1 IFIT2 OASL SKAP1 TCIM WIPF3 ZNF283

Column: 41564_2025_2047_MOESM11_ESM.xlsx-Extended_Data_Fig_5_b-Unnamed_0; 41564_2025_2047_MOESM11_ESM.xlsx-Extended_Data_Fig_5_c-gene_name
Genes (110): ANKRD1 ANKS6 AREG ATF3 BACH2 BCAS1 BHLHE41 BHMT BTBD1 C14orf132 C17orf113 CASP5 CCL4 CCL4L2 CCL5 CCN1 CCNL1 CD38 CRACDL CRTC1 CTDP1 CXCL1 CXCL10 CXCL11 CXCL3 CXCL8 DDX60 DLG2 DTL DUSP8 ESRRG FAM20C FBXO42 GADD45B GDAP1L1 GDF15 GYS1 GZMA HDAC9 HELQ HERC5 HIP1R HSD17B13 HSPB8 ICAM1 IFIH1 IFIT1 IFIT2 IFIT3 IFNL1 IFNL2 INHBE ISG15 JUNB KLF11 KLF4 KLRC2 LARP6 LTB MAB21L2 MAFF MAGI2 NEURL3 NFE2L3 NFIC NUAK2 OASL PABIR3 PELI3 PEX11B PIP5K1B PLA2G4C PLAAT4 PLCB4 PLK2 PMAIP1 RAD51AP2 RANBP10 RHEBL1 RIBC2 RSAD2 RTP4 SAMD4A SBSPON SKAP1 SKIL SMAD9 SMIM22 STX11 TCF19 TCIM THBS1 TNFAIP3 TNFRSF9 TRIM45 USP31 WARS2 WIPF3 ZBED8L ZBTB49 ZNF14 ZNF283 ZNF35 ZNF350 ZNF354B ZNF441 ZNF530 ZNF585B ZNF669 ZNF805

Column: 41564_2025_2047_MOESM11_ESM.xlsx-Extended_Data_Fig_5_d-gene_name
Genes (16): CCL5 CD38 CXCL10 CXCL11 DDX60 GZMA ICAM1 IFIH1 IFIT1 IFIT2 IFIT3 ISG15 OASL RSAD2 RTP4 TNFAIP3
